Paper: PMC4496176 (part 3 of 4)
Gene lists read by software from the paper's tables and supplementary files (Rummagene). Names were converted to human gene symbols, whatever the organism studied; row order is not kept.

Column: oncotarget-06-8687-s002.xls-breast_down-regulated-Unnamed_135
Caption: and 2145 genes were dysregulated in breast and prostate tumor stromal, respectively (shown in **Supplementary File 2**)
Genes (103): LAMA2, IL12B, PRKX, COL4A6, PIK3R1, PRKACB, NOS2, GNA15, LAMC1, COL5A3, LAMC3, PIK3CB, SERPINB3, SERPINB2, CD1D, SERPINB4, NFKB1, LAMA1, TGFB2, GNA11, TLR2, RAB5B, PLCB2, RELA, PLCB4, PLCB3, LAMC2, IL1R1, MUC2, RAB5C, SERPINB6, PRKCB, HSPB1, PIK3R3, PRKCA, PIK3CA, ARG1, SERPINB9, CD14, ACTN2, PTK2, RAB7B, RAB7A, ACTN3, C8G, COL4A5, ACTN1, ADCY1, PIK3R5, COL4A4, LAMB1, PIK3R2, IL12A, CSF2, SERPINB10, PRKACA, C8B, COL4A1, TNF, COL3A1, GNA14, SERPINB1, COL1A1, PLCB1, COL11A1, ARG2, C8A, LAMB3, ITGB2, CXCL8, GNAQ, PRKACG, CASP3, IL1R2, SERPINB13, TGFB3, COL5A1, IFNG, PRKCG, PIK3CG, LAMA4, C9, LAMB2, COL2A1, LAMB4, GNAL, CTSG, IL10, COL4A2, FN1, ITGAM, CXCL1, VCL, ACTN4, IL6, COL5A2, COL11A2, TLR4, IL1B, LAMA3, PIK3CD, COL1A2, TGFB1

Column: oncotarget-06-8687-s002.xls-breast_down-regulated-Unnamed_137
Caption: and 2145 genes were dysregulated in breast and prostate tumor stromal, respectively (shown in **Supplementary File 2**)
Genes (52): BMP4, TP53, FZD5, WNT3, FZD2, DVL1, BMP2, WNT9B, FZD3, FZD6, WNT9A, APC, FZD7, PTCH2, TCF7L1, DVL2, HHIP, WNT7A, GLI3, WNT2, TCF7L2, WNT10B, WNT1, GLI1, WNT10A, FZD9, SUFU, WNT5A, WNT4, WNT16, WNT8A, FZD8, GLI2, WNT2B, FZD4, WNT11, FZD10, APC2, SHH, DVL3, CTNNB1, WNT6, LEF1, WNT8B, PTCH1, TCF7, AXIN2, GSK3B, SMO, AXIN1, FZD1, STK36

Column: oncotarget-06-8687-s002.xls-breast_down-regulated-Unnamed_139
Caption: and 2145 genes were dysregulated in breast and prostate tumor stromal, respectively (shown in **Supplementary File 2**)
Genes (38): ERBB2, MAP2K2, BRAF, MYC, CDKN2A, CXCL8, VEGFC, DAPK1, MDM2, HRAS, EGF, NRAS, CDKN1A, FGFR3, E2F2, MAPK1, MMP1, CCND1, MMP9, E2F3, DAPK2, CDH1, TYMP, MAP2K1, RPS6KA5, RB1, MAPK3, VEGFB, VEGFA, RAF1, CDK4, TP53, KRAS, E2F1, PGF, DAPK3, ARAF, RASSF1

Column: oncotarget-06-8687-s002.xls-breast_down-regulated-Unnamed_141
Caption: and 2145 genes were dysregulated in breast and prostate tumor stromal, respectively (shown in **Supplementary File 2**)
Genes (79): H3C10, C8B, RO60, H2BC13, FCGR2B, H2BC5, H2AJ, ACTN2, ELANE, SSB, C8G, FCGR2A, H2BC1, MACROH2A2, H2AZ2, HLA-DPA1, H2BC17, C1R, H2AC25, H4C7, ACTN4, C6, H2BC21, HLA-DQA1, C2, FCGR2C, HLA-DRB4, H2AC17, ACTN3, H2AZ1, H2BC12, HLA-DMA, H2BC14, H2BC3, H2BC11, C3, GRIN2B, CD40, HLA-DOA, H2AC6, CD40LG, H2AX, H2BW2, C8A, TNF, C1QB, TRIM21, H2AC15, IL10, GRIN2A, HLA-DPB1, C1QC, H3C6, ACTN1, HLA-DRA, H2AC18, H2AC4, HLA-DOB, CTSG, SNRPD3, C1S, SNRPB, C5, CD86, C7, FCGR1A, SNRPD1, CD80, FCGR3B, MACROH2A1, H2BC9, C9, HLA-DMB, IFNG, CD28, C1QA, H2BC15, H3-4, H2AC14

Column: oncotarget-06-8687-s002.xls-breast_down-regulated-Unnamed_143
Caption: and 2145 genes were dysregulated in breast and prostate tumor stromal, respectively (shown in **Supplementary File 2**)
Genes (81): IL1B, JUN, HLA-DMB, ATP6V1B2, ATP6V1G3, ATP6V0D1, CXCL8, ATP6V0A1, MMP1, ATP6V1G1, ATP6V0A4, CTSK, ATP6V1D, TCIRG1, ATP6V1G2, CXCL1, ATP6AP1, ATP6V0C, IL17A, HLA-DOB, ATP6V1A, ITGAL, TGFB1, ATP6V1F, HLA-DMA, IL1A, MMP3, CCL2, CD28, HLA-DPA1, TNFSF13, LTB, ATP6V1C1, TNFSF13B, TLR2, IL11, CD80, HLA-DRB4, CCL5, HLA-DQA1, IL18, VEGFB, ATP6V0E2, TNF, HLA-DRA, FLT1, ATP6V0B, IFNG, CTSL, IL15, ICAM1, FOS, TEK, CXCL5, ATP6V1C2, CCL20, TLR4, ATP6V0D2, ATP6V1E1, ATP6V1H, TGFB3, TGFB2, ACP5, TNFSF11, PGF, ANGPT1, ATP6V0A2, CXCL6, CD86, VEGFA, HLA-DOA, IL6, TNFRSF11A, ATP6V1B1, CSF1, HLA-DPB1, CSF2, CXCL12, ATP6V0E1, CTLA4, ITGB2

Column: oncotarget-06-8687-s002.xls-breast_down-regulated-Unnamed_145
Caption: and 2145 genes were dysregulated in breast and prostate tumor stromal, respectively (shown in **Supplementary File 2**)
Genes (72): DAG1, CACNA2D4, CACNG2, CTNNA2, CTNNB1, ITGA1, ACTN4, ATP2A2, SLC8A1, ITGB4, SGCG, ITGA6, CACNB2, ITGB3, CACNA2D2, ITGA8, CDH2, ITGA5, CACNG5, DES, LEF1, CACNA1C, ITGB5, CACNG6, ITGA2, ITGB1, SGCD, RYR2, DSG2, CTNNA3, CACNG3, ACTN1, CACNB1, ITGB7, CACNA1S, ACTN2, LAMA2, ACTN3, ITGA4, CACNG1, ITGA2B, DMD, EMD, ITGA9, TCF7, ITGA11, GJA1, ACTB, ITGA10, TCF7L2, ACTG1, DSP, SGCA, CACNB4, PKP2, LMNA, CACNG8, CACNG7, JUP, SGCB, ITGA7, ITGA3, CACNA2D1, CACNG4, CACNB3, CACNA2D3, CACNA1D, CTNNA1, CACNA1F, TCF7L1, DSC2, ITGAV

Column: oncotarget-06-8687-s002.xls-prostate_up-regulated-Unnamed_1
Caption: and 2145 genes were dysregulated in breast and prostate tumor stromal, respectively (shown in **Supplementary File 2**)
Genes (30): PC, MDH2, PCK1, PDHA2, SUCLA2, PDHA1, IDH1, IDH2, DLST, SUCLG1, ACO2, IDH3B, SDHA, SDHD, DLAT, PCK2, SDHC, OGDHL, SUCLG2, CS, IDH3A, DLD, SDHB, MDH1, IDH3G, OGDH, PDHB, ACLY, ACO1, FH

Column: oncotarget-06-8687-s002.xls-prostate_up-regulated-Unnamed_7
Caption: and 2145 genes were dysregulated in breast and prostate tumor stromal, respectively (shown in **Supplementary File 2**)
Genes (11): PDHA1, BCAT2, IARS2, IARS1, LARS2, BCAT1, LARS1, PDHA2, PDHB, VARS1, VARS2

Column: oncotarget-06-8687-s002.xls-prostate_up-regulated-Unnamed_9
Caption: and 2145 genes were dysregulated in breast and prostate tumor stromal, respectively (shown in **Supplementary File 2**)
Genes (43): OGDH, ASH1L, BBOX1, ECHS1, NSD1, SETD2, DLST, TMLHE, SETD7, KMT5C, PLOD3, AASS, ALDH7A1, AADAT, NSD3, PIPOX, SETDB2, COLGALT2, SETD1A, SUV39H1, ALDH9A1, SETDB1, PLOD2, ACAT2, SETMAR, HADH, HADHA, PLOD1, GCDH, ALDH3A2, KMT5B, EHHADH, NSD2, ACAT1, KMT5A, DOT1L, SUV39H2, EHMT1, ALDH1B1, SETD1B, ALDH2, COLGALT1, OGDHL

Column: oncotarget-06-8687-s002.xls-prostate_up-regulated-Unnamed_11
Caption: and 2145 genes were dysregulated in breast and prostate tumor stromal, respectively (shown in **Supplementary File 2**)
Genes (28): ASPA, LCMT2, ALDH3B2, DDC, HEMK1, ALDH2, MAOA, ALDH1B1, METTL6, ALDH3A1, CNDP1, HNMT, LCMT1, ALDH9A1, TRMT11, HAL, ALDH3B1, ALDH1A3, ALDH7A1, ACY3, BUD23, METTL2B, MAOB, ALDH3A2, HDC, UROC1, AMDHD1, FTCD

Column: oncotarget-06-8687-s002.xls-prostate_up-regulated-Unnamed_13
Caption: and 2145 genes were dysregulated in breast and prostate tumor stromal, respectively (shown in **Supplementary File 2**)
Genes (39): ECHS1, WARS1, WARS2, TDO2, HADHA, ACAT1, CYP1B1, ALDH7A1, CYP1A1, MAOA, IL4I1, OGDHL, ALDH1B1, ASMT, IDO1, TPH2, ALDH2, AANAT, EHHADH, ACAT2, GCDH, MAOB, AOX1, CAT, HAAO, DDC, KMO, KYNU, ALDH9A1, HADH, AFMID, ALDH3A2, ACMSD, INMT, TPH1, CYP1A2, KYAT1, AADAT, KYAT3

Column: oncotarget-06-8687-s002.xls-prostate_up-regulated-Unnamed_17
Caption: and 2145 genes were dysregulated in breast and prostate tumor stromal, respectively (shown in **Supplementary File 2**)
Genes (23): GPAA1, PIGP, PIGO, PIGY, PIGF, PIGM, PIGK, DPM2, PIGB, GPLD1, PIGS, PIGX, PIGV, PGAP1, PIGH, PIGN, PIGZ, PIGT, PIGQ, PIGA, PIGG, PIGU, PIGW

Column: oncotarget-06-8687-s002.xls-prostate_up-regulated-Unnamed_19
Caption: and 2145 genes were dysregulated in breast and prostate tumor stromal, respectively (shown in **Supplementary File 2**)
Genes (40): HAGH, LDHAL6B, ALDH3A2, ALDH7A1, ACAT2, ALDH2, PCK1, LDHB, ME3, LDHA, ME1, ACAT1, AKR1B1, PC, LDHD, MDH1, ACYP1, PDHA1, ACSS2, PDHA2, GLO1, LDHAL6A, PKM, DLAT, ACACA, ALDH9A1, PDHB, ME2, ACSS1, MDH2, DLD, PCK2, ACYP2, ACOT12, ACACB, GRHPR, PKLR, LDHC, HAGHL, ALDH1B1

Column: oncotarget-06-8687-s002.xls-prostate_up-regulated-Unnamed_21
Caption: and 2145 genes were dysregulated in breast and prostate tumor stromal, respectively (shown in **Supplementary File 2**)
Genes (31): ACSS1, HADHA, ECHS1, ALDH7A1, PCCA, ACADM, LDHC, ACACA, ACAT1, ALDH9A1, MCEE, LDHA, MMUT, LDHAL6B, EHHADH, LDHB, ALDH3A2, ACSS3, SUCLA2, HIBCH, LDHAL6A, ALDH1B1, PCCB, SUCLG2, ACSS2, ALDH2, MLYCD, ABAT, SUCLG1, ACAT2, ACACB

Column: oncotarget-06-8687-s002.xls-prostate_up-regulated-Unnamed_27
Caption: and 2145 genes were dysregulated in breast and prostate tumor stromal, respectively (shown in **Supplementary File 2**)
Genes (34): NARS2, NARS1, PSTK, WARS2, MARS2, TARS3, KARS1, YARS2, VARS2, EPRS1, WARS1, HARS1, RARS2, FARSB, AARS1, LARS2, IARS2, EARS2, FARSA, DARS1, RARS1, LARS1, HARS2, FARS2, VARS1, AARS2, CARS1, MTFMT, YARS1, PARS2, IARS1, DARS2, SEPSECS, TARS2

Column: oncotarget-06-8687-s002.xls-prostate_up-regulated-Unnamed_29
Caption: and 2145 genes were dysregulated in breast and prostate tumor stromal, respectively (shown in **Supplementary File 2**)
Genes (127): GEMIN8, EIF2B2, EIF4E, EIF1AX, SUMO4, EIF3D, STRAP, NUP58, PABPC1, EIF3I, RNPS1, THOC1, POM121, SNUPN, EIF1AY, EIF2B4, RPP25, PABPC3, UPF2, EIF4G2, EIF3C, NUP37, AAAS, THOC7, DDX20, KPNB1, MAGOHB, NXT1, NMD3, NXT2, CASC3, EEF1A2, EIF3A, RPP30, EIF4A3, NUP54, NUP133, TACC3, SEH1L, SUMO2, NUP42, UPF3B, NUP160, GEMIN7, NUP88, MAGOH, SUMO1, NUP93, TRNT1, XPO1, THOC5, RANGAP1, POP4, THOC6, PHAX, NUP153, PAIP1, POP7, NDC1, NUP85, EIF4B, EIF4E2, EEF1A1, EIF4G3, XPO5, ALYREF, EIF1B, ACIN1, PABPC4, UPF3A, POP5, NCBP1, RPP38, RAE1, RBM8A, POP1, EIF4G1, EIF3F, SEC13, NUP62, TPR, GEMIN5, EIF1, SRRM1, PRMT5, PYM1, NUP50, NUP188, PNN, RPP14, EIF2B3, EIF2B5, SENP2, EIF2S1, NUP210, NCBP2, ELAC2, EIF5, UBE2I, CLNS1A, PABPC1L, THOC2, RANBP2, UPF1, EIF2S3, EIF2B1, NUP107, EIF3J, SAP18, GEMIN6, NUP155, NXF1, SUMO3, EIF4EBP1, EIF5B, EIF4A2, NUP205, EIF2S2, EIF3G, NUP214, EIF4A1, GEMIN4, NUP98, RPP40, NUP210L, EIF3B, ELAC1

Column: oncotarget-06-8687-s002.xls-prostate_up-regulated-Unnamed_31
Caption: and 2145 genes were dysregulated in breast and prostate tumor stromal, respectively (shown in **Supplementary File 2**)
Genes (68): EXOSC5, BTG3, PABPC1, DCP2, PAN2, NAA38, EXOSC9, EXOSC6, PABPC1L, DCP1A, DHX36, PAN3, CNOT3, LSM3, TOB2, ENO3, DIS3, HSPD1, PABPC4L, ZCCHC7, EXOSC10, CNOT7, DCP1B, TOB1, CNOT6L, PABPC4, CNOT6, ENO1, SKIC3, DCPS, SKIC2, EXOSC3, EXOSC8, CNOT10, HSPA9, BTG1, PABPC3, CNOT1, PABPC5, C1D, PATL1, CNOT9, EXOSC1, DDX6, MPHOSPH6, MTREX, EDC4, CNOT2, LSM4, LSM7, CNOT8, EXOSC7, PARN, BTG4, PNPT1, SKIC8, EDC3, BTG2, ENO2, LSM5, XRN2, XRN1, LSM2, TENT4A, CNOT4, LSM1, EXOSC2, LSM6

Column: oncotarget-06-8687-s002.xls-prostate_up-regulated-Unnamed_33
Caption: and 2145 genes were dysregulated in breast and prostate tumor stromal, respectively (shown in **Supplementary File 2**)
Genes (26): POLR3F, POLR2F, POLR1H, POLR1B, POLR2L, POLR1D, POLR2H, POLR3C, POLR2I, POLR2B, POLR1E, POLR3GL, POLR1C, POLR2G, POLR3D, POLR2E, POLR3G, POLR3H, POLR2J, POLR3K, POLR2A, POLR2K, POLR2C, POLR1A, POLR2D, POLR3B

Column: oncotarget-06-8687-s002.xls-prostate_up-regulated-Unnamed_35
Caption: and 2145 genes were dysregulated in breast and prostate tumor stromal, respectively (shown in **Supplementary File 2**)
Genes (32): GTF2H4, GTF2B, GTF2IRD1, GTF2E2, GTF2A2, GTF2F2, TAF2, TAF1, GTF2H1, GTF2A1L, GTF2A1, TBP, TAF10, TAF7, GTF2H2, TAF6, TAF9, STON1, GTF2E1, GTF2H3, TAF4B, TAF13, TAF5L, TAF11, TBPL1, TAF9B, TAF5, GTF2F1, TAF12, TAF7L, TAF6L, TAF1L

Column: oncotarget-06-8687-s002.xls-prostate_up-regulated-Unnamed_39
Caption: and 2145 genes were dysregulated in breast and prostate tumor stromal, respectively (shown in **Supplementary File 2**)
Genes (115): THOC1, EIF4A3, CHERP, SNU13, HNRNPU, RBM25, SNRPC, HNRNPC, CWC15, DDX46, PHF5A, NAA38, SNRNP40, PCBP1, PRPF38B, TRA2B, SF3B3, HNRNPA3, CCDC12, CDC5L, LSM7, SNW1, BCAS2, SNRPA, HSPA2, SMNDC1, PPIH, EFTUD2, MAGOH, XAB2, SF3A3, SRSF6, LSM5, ALYREF, BUD31, SF3A1, WBP11, SRSF10, U2SURP, PQBP1, SNRPD3, PRPF4, PLRG1, SNRPA1, SNRPG, U2AF1, HNRNPM, USP39, PRPF6, SF3B2, SNRPF, SF3A2, SNRPD1, SRSF1, SNRPD2, ACIN1, LSM4, PRPF8, SNRNP70, SF3B5, SRSF4, PRPF19, SRSF2, SART1, SRSF7, PRPF3, TRA2A, CRNKL1, SNRPB2, SNRPB, SRSF5, SF3B1, DDX23, PPIE, SNRNP27, PUF60, DHX38, NCBP1, LSM3, ISY1, LSM2, CTNNBL1, NCBP2, PRPF40A, AQR, DHX16, RBM17, HNRNPA1, PRPF38A, DDX42, ZMAT2, SF3B4, HSPA1L, RBM22, PRPF18, SNRPE, LSM6, DHX15, CDC40, PRPF31, THOC2, SLU7, SRSF8, DDX5, HSPA6, TXNL4A, PPIL1, SNRNP200, U2AF2, DHX8, RBM8A, MAGOHB, SF3B6, SRSF3, SYF2

Column: oncotarget-06-8687-s002.xls-prostate_up-regulated-Unnamed_41
Caption: and 2145 genes were dysregulated in breast and prostate tumor stromal, respectively (shown in **Supplementary File 2**)
Genes (74): ITPKB, ITPR1, INPP1, PTEN, CALML6, PIK3R3, PI4K2A, INPP5J, SYNJ1, PLCG1, DGKZ, IMPA1, PIK3C2B, PIP4K2B, PIK3C2A, PLCD3, ITPK1, INPP5E, CDS2, INPP5A, PLCZ1, IMPA2, PIP4K2A, INPP5K, PIK3R2, CDS1, ITPR2, PLCB3, DGKD, DGKG, CALM3, PLCD1, INPPL1, INPP5D, DGKH, SYNJ2, PLCB1, PIP5K1C, PRKCG, PIK3C2G, PIK3CA, CALML3, PI4KA, DGKI, DGKB, CALML5, PIK3R5, INPP4A, PIP5K1B, PRKCB, PIK3R1, PLCB4, OCRL, PIK3CB, PLCG2, PIK3C3, PRKCA, PLCD4, PIP4K2C, ITPR3, DGKQ, ITPKA, PIKFYVE, PLCE1, PI4KB, INPP5B, DGKA, IPPK, CDIPT, INPP4B, PIK3CD, PIP5K1A, DGKE, PLCB2

Column: oncotarget-06-8687-s002.xls-prostate_up-regulated-Unnamed_43
Caption: and 2145 genes were dysregulated in breast and prostate tumor stromal, respectively (shown in **Supplementary File 2**)
Genes (119): ANAPC4, TGFB1, TFDP1, DBF4, TTK, ORC1, CDKN1C, CDC20, MCM7, E2F3, CDKN2A, MAD2L1, CHEK1, RBX1, GSK3B, CCNB1, CDK6, MAD2L2, ORC4, CDC25B, CDKN1B, STAG1, ESPL1, CCND3, ANAPC2, YWHAB, GADD45B, STAG2, PTTG1, PLK1, CDKN2B, ZBTB17, TGFB2, E2F2, SKP2, FZR1, ANAPC11, ABL1, ORC2, CDC6, CREBBP, CCND2, SMAD3, SMC1A, SMC3, ANAPC13, ANAPC7, YWHAE, E2F1, CDC14A, MCM5, TGFB3, CDK1, CDC27, BUB3, RB1, CDK7, ATR, MCM6, YWHAH, CCNA1, SKP1, ORC5, CUL1, MYC, CDC45, ANAPC5, PKMYT1, PTTG2, BUB1, CDC25C, MDM2, BUB1B, YWHAG, ORC6, CCNE1, PCNA, GADD45A, CCNB2, MCM2, SMAD4, E2F4, SFN, PRKDC, TP53, WEE1, CDC26, CDKN1A, CHEK2, ORC3, CCNH, EP300, CDK2, CCNB3, CCNE2, CDC23, CDC25A, GADD45G, CDKN2C, CDK4, CDC16, MCM4, CCND1, RBL1, ATM, MCM3, CDC7, CCNA2, MAD1L1, YWHAQ, HDAC1, CDKN2D, ANAPC10, SMAD2, RAD21, SMC1B, TFDP2, HDAC2, RBL2

Column: oncotarget-06-8687-s002.xls-prostate_up-regulated-Unnamed_45
Caption: and 2145 genes were dysregulated in breast and prostate tumor stromal, respectively (shown in **Supplementary File 2**)
Genes (68): IFNA6, OTUD5, IRF7, ATG5, MAP3K1, RIGI, IL12B, DDX3X, IFNW1, CXCL8, IFIH1, TRAF3, IFNA16, MAPK10, DDX3Y, FADD, TNF, CHUK, MAPK14, IFNA2, TRIM25, SIKE1, STING1, TRADD, NFKBIB, IFNK, IKBKB, DHX58, ISG15, AZI2, CXCL10, TRAF2, IKBKG, TBKBP1, IFNB1, TANK, RELA, NFKBIA, IFNE, RIPK1, ATG12, IFNA21, IRF3, CASP10, IL12A, IFNA10, MAVS, IFNA4, CASP8, IFNA8, IFNA7, MAPK13, MAPK9, PIN1, IFNA14, NFKB1, RNF125, IFNA17, TKFC, MAPK8, NLRX1, MAP3K7, CYLD, IKBKE, TBK1, IFNA5, MAPK11, IFNA1

Column: oncotarget-06-8687-s002.xls-prostate_up-regulated-Unnamed_47
Caption: and 2145 genes were dysregulated in breast and prostate tumor stromal, respectively (shown in **Supplementary File 2**)
Genes (70): PIK3CB, AKT1, PLA2G12B, VAV1, PLA2G1B, MAPK13, MAP2K3, RAC2, PLCG2, PIK3R1, FCER1G, GRB2, NRAS, KRAS, IL3, MAP2K1, HRAS, BTK, LCP2, PLCG1, PIK3R5, RAC3, MAPK8, AKT2, PDK1, MAP2K7, PRKCE, TNF, PLA2G3, MAPK11, GAB2, MAPK3, LYN, SYK, PLA2G2A, MS4A2, PLA2G2E, RAF1, SOS2, PLA2G6, PRKCB, PLA2G5, PIK3R2, FYN, PIK3CD, PLA2G2F, IL13, FCER1A, MAPK10, INPP5D, MAP2K4, MAP2K6, PLA2G4A, PLA2G2D, MAPK1, CSF2, PLA2G12A, IL5, PRKCD, RAC1, MAPK9, PIK3CA, VAV2, SOS1, MAPK14, IL4, VAV3, MAP2K2, PIK3R3, PRKCA

Column: oncotarget-06-8687-s002.xls-prostate_up-regulated-Unnamed_49
Caption: and 2145 genes were dysregulated in breast and prostate tumor stromal, respectively (shown in **Supplementary File 2**)
Genes (119): MAPK9, IRS4, IKBKB, TP53, MAPK8, MAPK13, PIK3R3, NGF, YWHAE, IRAK1, MAPK10, CAMK2G, SOS2, NRAS, YWHAB, MAP2K5, IRS1, BCL2, RAPGEF1, AKT2, PLCG1, CALM3, SHC3, BEX3, CSK, RPS6KA5, PIK3R2, IRS2, CAMK4, RELA, CRKL, RIPK2, ATF4, CAMK2D, PTPN11, IRAK2, MAP3K1, MAP2K7, SHC4, RPS6KA4, AKT1, RAP1A, PSEN2, SORT1, ARHGDIA, FRS2, GAB1, PIK3R1, KRAS, NGFR, MAPKAPK2, PIK3R5, RPS6KA6, RHOA, NFKBIA, RPS6KA2, PIK3CB, CDC42, PIK3CD, RAF1, CALML5, PRKCD, MAPK11, ABL1, MAPK7, MAP3K3, GSK3B, MAPK3, HRAS, RPS6KA3, PSEN1, GRB2, JUN, TP73, NTF4, PDK1, RAP1B, IRAK4, IRAK3, MAP2K2, ZNF274, FOXO3, MAP3K5, NFKBIE, MAP2K1, YWHAG, RAC1, FASLG, NTRK1, YWHAQ, SH2B3, CALML3, BRAF, BAX, PLCG2, KIDINS220, NTRK2, PIK3CA, SHC1, NTRK3, NFKB1, CALML6, PRDM4, MAPK1, MAGED1, RPS6KA1, NFKBIB, SOS1, SH2B2, CAMK2B, NTF3, SH2B1, BDNF, ARHGDIB, YWHAH, CRK, MAPK14, BAD, CAMK2A

Column: oncotarget-06-8687-s002.xls-prostate_up-regulated-Unnamed_51
Caption: and 2145 genes were dysregulated in breast and prostate tumor stromal, respectively (shown in **Supplementary File 2**)
Genes (46): SOCS1, MAPK8, IKBKB, SOCS4, PRKCE, PIK3CA, PIK3R1, SOCS3, MAPK10, KCNJ11, IRS4, CACNA1B, PKM, ADIPOQ, PIK3CB, HK3, CACNA1A, PRKCD, ABCC8, PDX1, PRKCZ, TNF, CACNA1E, HKDC1, CACNA1G, PIK3CD, PIK3R5, HK1, CACNA1C, CACNA1D, PIK3R3, PIK3R2, GCK, MAPK9, MAPK3, SOCS2, INSR, INS, IRS1, MTOR, IRS2, MAPK1, PKLR, HK2, SLC2A2, SLC2A4

Column: oncotarget-06-8687-s002.xls-prostate_up-regulated-Unnamed_55
Caption: and 2145 genes were dysregulated in breast and prostate tumor stromal, respectively (shown in **Supplementary File 2**)
Genes (124): IFNA16, IKBKE, PPARA, IFNA4, PPP2R2B, CLDN8, TP53, PPP2R1B, PDK1, PIAS1, RNASEL, CLDN23, IFNA6, CLDN10, PSME3, NFKB1, PIK3R2, TBK1, MAPK8, TICAM1, EIF2AK1, STAT3, CXCL8, JAK1, CLDN16, IFNA8, MAPK10, AKT1, IKBKG, PPP2CA, CLDN4, PIK3CB, PPP2CB, IFNA14, SOCS3, MAPK14, CLDN7, RIPK1, HRAS, CHUK, MAVS, IFNA10, CLDN20, PIK3CD, SOS1, IRF3, PPP2R2D, SCARB1, IFNAR1, TRADD, NFKBIA, TRAF2, TYK2, CLDN17, NR1H3, STAT2, CLDN5, OCLN, EGFR, MAPK3, PIAS4, TNFRSF1A, MAPK11, IFNA2, CLDN2, EIF2AK4, MAPK9, RELA, PIK3R1, CLDN18, IFNAR2, TNF, PPP2R1A, PIK3R3, IFNA1, IRF7, TRAF3, IRF9, CLDN3, EGF, EIF2S1, CLDN6, PIAS2, GSK3B, IFNA7, KRAS, PIK3CA, EIF2AK2, PPP2R2A, CDKN1A, ARAF, GRB2, PIK3R5, MAPK13, IRF1, IFNA21, MAPK1, IFNB1, CLDN9, PPP2R2C, RAF1, CLDN15, OAS2, OAS1, IFNA5, IFNA17, OAS3, TLR3, BAD, CLDN11, RXRA, RIGI, BRAF, CLDN1, IFIT1, CD81, CLDN14, NRAS, LDLR, PIAS3, CLDN19, IKBKB, SOS2, AKT2

Column: oncotarget-06-8687-s002.xls-prostate_up-regulated-Unnamed_57
Caption: and 2145 genes were dysregulated in breast and prostate tumor stromal, respectively (shown in **Supplementary File 2**)
Genes (60): CTNNB1, MAPK3, BAD, MAPK1, GSK3B, TGFBR1, PIK3R3, CASP9, RAC1, PIK3R1, MAPK10, CYCS, LEF1, TCF7L1, MYC, RAC3, TGFB1, TCF7L2, AXIN1, MAPK9, TGFB2, FOS, BCL2, BIRC5, PIK3CB, PIK3CA, CASP3, PIK3R5, ARAF, BAX, MSH6, PIK3R2, TP53, DCC, APC, APPL1, CCND1, MAP2K1, BRAF, AXIN2, SMAD3, MSH3, AKT1, TGFB3, RAC2, MAPK8, SMAD4, JUN, TGFBR2, RAF1, AKT2, RHOA, APC2, TCF7, PIK3CD, SMAD2, MSH2, MLH1, KRAS, RALGDS

Column: oncotarget-06-8687-s002.xls-prostate_up-regulated-Unnamed_59
Caption: and 2145 genes were dysregulated in breast and prostate tumor stromal, respectively (shown in **Supplementary File 2**)
Genes (66): SMAD2, TGFB2, RAF1, PGF, E2F2, RAC2, TGFBR1, IKBKB, E2F3, SMAD4, CDK4, MAPK10, VEGFC, SMAD3, RALBP1, MAPK9, PIK3R3, PLD1, AKT2, MAPK3, RALB, PIK3CB, MAP2K1, ERBB2, BCL2L1, TGFA, IKBKG, TGFB1, RELA, BRCA2, CDK6, RAC3, RALGDS, TGFBR2, STAT3, TGFB3, ARHGEF6, ARAF, TP53, E2F1, PIK3CD, RAD51, EGFR, PIK3R5, CCND1, PIK3CA, PIK3R1, BRAF, NFKB1, MAPK1, MAPK8, KRAS, AKT1, CHUK, RB1, JAK1, PIK3R2, CASP9, VEGFB, RALA, VEGFA, BAD, EGF, CDKN2A, CDC42, RAC1

Column: oncotarget-06-8687-s002.xls-prostate_up-regulated-Unnamed_61
Caption: and 2145 genes were dysregulated in breast and prostate tumor stromal, respectively (shown in **Supplementary File 2**)
Genes (51): RXRA, BAD, E2F3, PLCG2, RASSF5, PIK3CD, EGF, SOS1, AKT2, SOS2, KRAS, PRKCG, RXRB, CDKN2A, RXRG, PRKCA, PIK3R5, TP53, AKT1, GRB2, MAPK1, TGFA, MAP2K2, E2F2, PIK3R2, PIK3CB, MAPK3, FHIT, CDK6, FOXO3, PIK3R1, RB1, PLCG1, BRAF, NRAS, EGFR, CDK4, MAP2K1, CCND1, CASP9, RAF1, HRAS, ERBB2, STK4, E2F1, RARB, PRKCB, PIK3R3, ARAF, PIK3CA, RASSF1

Column: oncotarget-06-8687-s002.xls-prostate_up-regulated-Unnamed_63
Caption: and 2145 genes were dysregulated in breast and prostate tumor stromal, respectively (shown in **Supplementary File 2**)
Genes (82): CACNA2D1, PRKAA1, CACNA2D3, CACNG8, TTN, TNNI3, SGCB, MYL2, CACNB3, PRKAB2, ITGA5, CACNA2D4, SLC8A1, CACNA2D2, ITGB1, ACTC1, CACNA1S, ITGB7, DAG1, LAMA2, ITGA1, TGFB3, ITGA7, ITGAV, EMD, DMD, PRKAG2, TPM4, ITGA10, TGFB1, PRKAA2, ITGB5, ITGA11, ITGA9, ACE, CACNB1, DES, MYH6, ATP2A2, TNNC1, CACNA1D, ITGA2, ITGA2B, TPM1, CACNG7, MYH7, IL6, PRKAG1, TNNT2, SGCA, ITGB6, ITGA8, CACNG6, CACNA1C, CACNG5, ITGB4, TPM3, ITGA4, MYL3, TNF, IGF1, TPM2, RYR2, SGCD, CACNA1F, ACTG1, CACNB2, CACNG3, LMNA, ACTB, ITGB8, CACNG4, ITGB3, CACNB4, CACNG1, TGFB2, CACNG2, SGCG, PRKAG3, MYBPC3, ITGA3, PRKAB1

Column: oncotarget-06-8687-s002.xls-prostate_down-regulated-Unnamed_1
Caption: and 2145 genes were dysregulated in breast and prostate tumor stromal, respectively (shown in **Supplementary File 2**)
Genes (34): G6PC2, HKDC1, GYS1, UGT2B28, UGT2A3, PGM1, GCK, SI, GANC, HK3, GAA, PGM2, MGAM, UGT2B15, UGT2B4, UGP2, UXS1, TREH, UGDH, ENPP1, PYGL, GBA3, GBE1, PYGB, UGT2B17, G6PC1, HK2, PYGM, GYS2, GUSB, AGL, GPI, PGM2L1, HK1

Column: oncotarget-06-8687-s002.xls-prostate_down-regulated-Unnamed_3; oncotarget-06-8687-s002.xls-prostate_down-regulated-Unnamed_23
Caption: and 2145 genes were dysregulated in breast and prostate tumor stromal, respectively (shown in **Supplementary File 2**)
Genes (125): CLDN15, CD80, HLA-DOA, CLDN4, VCAN, NLGN1, NLGN2, ITGB1, HLA-DPA1, ITGAL, CLDN6, NLGN3, CD2, CLDN19, CD86, CDH3, CLDN1, CNTNAP2, NCAM2, NECTIN2, ICOS, CDH5, CADM3, HLA-DQA1, HLA-DMA, ITGB7, CD4, ICAM1, HLA-DRA, ITGA8, PECAM1, CLDN18, CD58, CD99, ITGAV, NRXN1, CTLA4, CLDN3, MADCAM1, CLDN16, SDC3, NLGN4X, ICAM2, NRXN3, MPZ, CD276, ICAM3, CLDN2, NEGR1, SELPLG, SELL, CLDN23, ESAM, CLDN20, CDH4, ALCAM, CNTN1, NECTIN1, CD22, CD274, ITGA9, SDC2, ITGA4, NCAM1, CLDN8, HLA-DMB, HLA-F, CLDN17, NECTIN3, ICOSLG, HLA-E, PDCD1, MPZL1, PTPRM, NRXN2, ITGB2, HLA-DOB, PDCD1LG2, SELE, SPN, MAG, ITGAM, JAM2, CD226, SELP, CNTN2, OCLN, CLDN5, HLA-C, CLDN7, CD34, CD8A, CD6, CD28, HLA-DPB1, NRCAM, CLDN14, CLDN9, SIGLEC1, CNTNAP1, PTPRC, CDH15, F11R, SDC4, HLA-DRB4, CLDN10, CLDN11, CDH1, CD40, HLA-A, CADM1, HLA-G, L1CAM, VCAM1, NEO1, PTPRF, CD40LG, GLG1, JAM3, CDH2, NFASC, SDC1, HLA-B, HLA-DQB1, ITGB8

Column: oncotarget-06-8687-s002.xls-prostate_down-regulated-Unnamed_5
Caption: and 2145 genes were dysregulated in breast and prostate tumor stromal, respectively (shown in **Supplementary File 2**)
Genes (32): UGT2B17, POGLUT1, GXYLT2, GXYLT1, UGT2B28, B3GLCT, ST3GAL3, POMGNT1, POMT1, B4GALT3, UGT2B15, PLOD3, B4GALT2, POFUT2, B4GALT1, CHST10, COLGALT1, OGT, POFUT1, UGT2B4, POMT2, FUT4, ST6GAL1, LFNG, MGAT5B, UGT2A3, MFNG, COLGALT2, ST6GAL2, RFNG, FUT9, FUT7

Column: oncotarget-06-8687-s002.xls-prostate_down-regulated-Unnamed_11
Caption: and 2145 genes were dysregulated in breast and prostate tumor stromal, respectively (shown in **Supplementary File 2**)
Genes (10): ACP5, RFK, FLAD1, ACP3, ACP1, ACP2, ENPP1, TYR, ACP6, ACP4

Column: oncotarget-06-8687-s002.xls-prostate_down-regulated-Unnamed_13
Caption: and 2145 genes were dysregulated in breast and prostate tumor stromal, respectively (shown in **Supplementary File 2**)
Genes (40): ABCA4, ABCB4, TAP2, ABCB7, ABCG2, ABCA2, ABCC5, ABCA8, ABCA9, ABCB10, ABCB8, ABCB1, ABCC1, ABCC8, ABCG4, ABCA5, ABCC2, ABCC12, ABCD3, ABCC11, ABCC9, ABCB6, ABCC6, ABCG8, ABCC4, ABCB9, ABCD2, ABCB11, ABCA7, ABCA3, ABCA6, ABCG5, ABCD4, ABCB5, TAP1, ABCA12, ABCC3, ABCA13, ABCD1, ABCA1

Column: oncotarget-06-8687-s002.xls-prostate_down-regulated-Unnamed_15
Caption: and 2145 genes were dysregulated in breast and prostate tumor stromal, respectively (shown in **Supplementary File 2**)
Genes (70): RPL7, RPS4X, RPS9, RPL30, RSL24D1, RPL22, RPL18, RPLP2, RPL19, RPL28, UBA52, RPL39, RPL11, RPS21, RPS3, RPS14, RPL27, RPL23, RPS15A, RPS29, RPS25, RPL35, RPS5, RPL3L, RPL36, RPL34, MRPL13, RPL22L1, RPL3, RPL9, RPL10, RPS15, RPL29, RPS27, RPS26, RPL13, RPL14, HNRNPH2, RPS24, RPL8, RPL10L, RPL6, RPS6, RPS11, RPL35A, RPL38, RPS19, RPL32, RPL41, RPL15, RPS18, RPS27L, RPS16, RPL36AL, RPLP1, RPL24, RPL23A, RPL12, RPL10A, RPL37A, RPS23, RPL31, RPL37, RPS27A, RPS28, RPS7, RPL26L1, RPL27A, RPS4Y1, FAU

Column: oncotarget-06-8687-s002.xls-prostate_down-regulated-Unnamed_17
Caption: and 2145 genes were dysregulated in breast and prostate tumor stromal, respectively (shown in **Supplementary File 2**)
Genes (133): ATP6V1G1, ATP6V1H, CD14, LAMP2, COLEC11, FCGR3B, TUBA1C, TCIRG1, HLA-DPA1, HLA-B, C1R, NOX1, CLEC7A, ITGAV, MSR1, TUBB2B, STX7, RAB5B, TUBB2A, ATP6V0D1, EEA1, ATP6V0D2, CLEC4M, ATP6V1G3, FCGR2C, HLA-DOA, ITGB3, HLA-DQB1, TUBB, HLA-DRB4, TUBB3, NOS1, STX18, ATP6V1G2, THBS1, C3, TLR4, HLA-C, M6PR, ATP6V1C2, CYBA, FCAR, CANX, RILP, TUBA8, DYNC1H1, TUBAL3, HLA-E, TFRC, ATP6V1C1, FCGR2A, MARCO, DYNC2H1, COLEC12, ITGAM, ATP6V0A4, HLA-DQA1, NCF4, TUBA1A, CYBB, ATP6V1F, NOX3, ATP6V1E1, DYNC1LI1, PIKFYVE, THBS4, ITGB5, ITGB1, ATP6V0C, ATP6V0B, MBL2, SEC22B, ITGA2, ATP6AP1, TUBB6, COMP, DYNC1LI2, ACTB, TAP1, ATP6V0E1, MRC2, TLR6, RAB5C, CD209, SEC61G, HLA-DMB, HLA-DRA, LAMP1, SCARB1, HLA-A, ATP6V1A, CORO1A, SEC61A2, VAMP3, TLR2, HLA-DPB1, HLA-G, FCGR1A, ATP6V0E2, CD36, HLA-DMA, ITGB2, THBS2, TUBB1, RAC1, ITGA5, MPO, OLR1, RAB5A, HLA-DOB, DYNC1I1, ACTG1, ATP6V1B1, RAB7B, ATP6V1B2, SEC61A1, RAB7A, STX12, CTSS, HLA-F, THBS3, FCGR2B, ATP6V0A1, ATP6V1D, TUBA1B, ATP6V0A2, CTSL, TUBB4B, PIK3C3, SFTPD, TUBA4A, TAP2, NCF2

Column: oncotarget-06-8687-s002.xls-prostate_down-regulated-Unnamed_19
Caption: and 2145 genes were dysregulated in breast and prostate tumor stromal, respectively (shown in **Supplementary File 2**)
Genes (46): DLL4, KAT2A, PSEN1, EP300, HES1, APH1A, NOTCH4, RBPJL, NOTCH1, DTX3L, PTCRA, SNW1, PSEN2, DLL1, DTX3, NUMBL, ADAM17, PSENEN, CREBBP, NCOR2, CTBP2, DVL1, HDAC2, CTBP1, MAML2, RFNG, DTX4, MAML3, NOTCH3, MAML1, HES5, MFNG, DVL3, NUMB, JAG2, DTX2, HDAC1, JAG1, KAT2B, CIRSR, NOTCH2, DVL2, DTX1, LFNG, RBPJ, DLL3

Column: oncotarget-06-8687-s002.xls-prostate_down-regulated-Unnamed_21
Caption: and 2145 genes were dysregulated in breast and prostate tumor stromal, respectively (shown in **Supplementary File 2**)
Genes (81): COL5A1, ITGA9, ITGB3, SV2A, IBSP, COL1A1, CHAD, ITGB7, ITGA7, VWF, COL6A6, GP6, CD44, SV2C, ITGB8, COL11A2, LAMA3, ITGA1, SV2B, LAMA4, COL5A2, COL1A2, HSPG2, ITGA5, LAMC2, COL2A1, VTN, ITGA8, COL4A5, SDC3, HMMR, ITGA2, SDC4, CD47, LAMB3, COL6A2, LAMC1, THBS1, TNN, RELN, LAMB1, ITGAV, TNXB, ITGB4, COL4A1, COL3A1, LAMB4, DAG1, COL4A6, SDC2, LAMA2, GP9, COL6A1, ITGB5, LAMC3, ITGA10, SPP1, THBS2, THBS3, ITGA2B, AGRN, CD36, COL4A2, COL11A1, GP5, TNR, SDC1, THBS4, COMP, ITGA3, ITGA11, COL4A4, LAMA1, COL6A3, ITGB1, GP1BA, ITGB6, ITGA4, FN1, LAMB2, COL5A3

Column: oncotarget-06-8687-s002.xls-prostate_down-regulated-Unnamed_25
Caption: and 2145 genes were dysregulated in breast and prostate tumor stromal, respectively (shown in **Supplementary File 2**)
Genes (108): CLDN20, RHOH, BCAR1, MYL5, PIK3CA, RAC1, ACTN1, CLDN1, CD99, PIK3R1, NOX1, TXK, ROCK1, MYL11, MYL2, MMP9, ACTG1, ACTB, ITGAM, CTNNA2, VAV3, CXCL12, ITGAL, CLDN6, ARHGAP35, CDH5, PECAM1, PIK3R5, CYBB, ACTN4, NOX3, MAPK13, SIPA1, CLDN5, MAPK14, CLDN2, PIK3R2, RAC2, PIK3CD, MSN, CLDN11, CXCR4, PIK3CB, OCLN, ITK, PLCG1, ITGB2, CTNNA3, JAM2, PTK2, EZR, VAV2, PRKCG, F11R, CYBA, CLDN19, JAM3, NCF2, CLDN3, RHOA, ACTN2, MAPK11, VASP, ESAM, VCL, CLDN17, NCF4, ACTN3, CDC42, PRKCB, RAPGEF4, MYL10, PTK2B, MYL12B, RAPGEF3, CLDN7, CLDN10, ICAM1, PTPN11, MYL7, ITGA4, PLCG2, CLDN4, RAP1A, VAV1, VCAM1, PXN, CLDN8, THY1, CTNNA1, RAP1B, CLDN23, GNAI1, MMP2, CLDN18, PRKCA, RASSF5, ROCK2, MYL9, CLDN16, GNAI3, CTNNB1, CLDN14, ARHGAP5, CLDN9, PIK3R3, CLDN15, ITGB1

Column: oncotarget-06-8687-s002.xls-prostate_down-regulated-Unnamed_27
Caption: and 2145 genes were dysregulated in breast and prostate tumor stromal, respectively (shown in **Supplementary File 2**)
Genes (44): TAS2R19, PDE1A, PRKACG, ADCY4, SCNN1G, GNG3, TAS2R38, PRKACB, SCNN1A, TRPM5, GRM4, TAS2R41, CACNA1B, PRKX, TAS2R5, GNB1, TAS2R3, TAS2R4, TAS2R9, KCNB1, TAS2R40, TAS2R50, ADCY6, GNB3, TAS2R16, TAS2R7, TAS2R8, GNG13, TAS2R1, TAS2R10, ADCY8, PLCB2, GNAT3, ITPR3, TAS2R39, ASIC2, TAS1R2, TAS1R1, CACNA1A, TAS2R45, TAS2R13, PRKACA, GNAS, SCNN1B

Column: oncotarget-06-8687-s002.xls-prostate_down-regulated-Unnamed_29
Caption: and 2145 genes were dysregulated in breast and prostate tumor stromal, respectively (shown in **Supplementary File 2**)
Genes (23): IAPP, NKX6-1, ONECUT1, FOXA2, PDX1, NR5A2, GCK, MNX1, FOXA3, INS, HNF4G, NKX2-2, NEUROG3, HNF1B, HHEX, HES1, NEUROD1, PAX6, SLC2A2, PAX4, HNF1A, PKLR, HNF4A
